Source: Rummagene, which extracts columns of genes from supplementary tables. Genes are given as human symbols even where the study used another organism, and not in the table's order.

Genes (217): ABCA4, ABCA9, ABHD3, ABHD5, ACP5, ADAMTS1, ADD1, ADGRA2, ADORA2B, ADTRP, AGFG2, AIF1L, ANGPTL2, ANGPTL4, ANKS1A, ANXA4, AP1B1, APH1B, APLNR, APOD, ARHGAP27, ARHGEF17, ARHGEF39, ARL6IP1, ASF1A, ATN1, BACE2, BCR, BTG2, CAPRIN2, CARD11, CAV1, CBX1, CCDC181, CCL2, CEACAM21, CENPH, CES2, CETP, CHRNA5, CHST15, CLU, COLEC12, CREB3L1, CSF3, CSGALNACT1, CUL9, CX3CL1, CXCL3, CYB5B, DEPP1, DHH, DIPK2B, DYSF, ECM1, EEF2, EHD2, EMCN, EPS8L2, ESYT1, F2RL1, FAM117A, FLII, FLT4, FOSB, FOSL1, FOXC2, G0S2, GABRE, GATA3, GBA2, GCNT1, GCOM1, GDF15, GFPT2, GIMAP6, GIMAP8, GPR4, GPRC5B, HEATR3, HECTD3, HES2, HEY2, HIC1, HID1, HNRNPH3, HYAL2, IFI44, IFRD1, IFT122, IL1A, IL7R, IQCJ-SCHIP1, IQSEC1, IRAG1, ITGA10, ITGA3, KCNC4, KCNJ5, KCNN3, KRT15, LAMB2, LHX6, LPXN, LRRC17, LRRCC1, LRRFIP1, LSS, LYVE1, MAN2B2, MAPK7, MDGA1, MEDAG, MEF2D, MEGF6, MGST1, MLLT11, MMS19, MOCOS, MSANTD3, MTHFR, MTIF2, MTSS2, MYO7A, NAE1, NATD1, NDC80, NEK2, NIPSNAP3B, NLRC5, NPTN, NQO1, NRIP3, NT5E, NTSR1, NUDT16, ODC1, OIP5, ORAI2, OSBP2, PAK1, PCDH10, PDE2A, PDLIM3, PFN2, PHLDA1, PITPNM3, PLA2G4A, PLAU, PLAUR, PLEK2, PLEKHG4, PMEPA1, POSTN, PPP1CC, PRAG1, PRIM2, PTGIR, PTHLH, RAB27B, RALA, RFK, RGS2, RGS4, RNF144A, RNF152, RTL10, RTL5, RUNX1T1, SACK1D, SCARA3, SCHIP1, SDC1, SELE, SELPLG, SEMA3F, SERPINE1, SESN3, SFRP1, SHISA2, SKA1, SLC25A12, SLC3A2, SLC47A1, SLC6A15, SNCAIP, SPRY1, SPSB1, SPTA1, SREBF1, SREBF2, STAB2, STC2, STRAP, STX1A, SULF2, TAOK2, TBC1D9B, TGFBRAP1, THBD, TMEM156, TRAPPC9, UCP2, UNC5A, UNC93B1, VASH1, VCAM1, VEGFC, VMP1, VWCE, VWF, WIZ, WNT9A, WSB1, ZNF22, ZNF395, ZNF589
Column: ADVS-8-2102381-s003.tsv--gene_id
Caption: Supplemental Data 12  Click here for additional data file

Genes (216): ABCA4, ABCA9, ABHD3, ABHD5, ACP5, ADAMTS1, ADD1, ADGRA2, ADORA2B, ADTRP, AGFG2, AIF1L, ANGPTL2, ANGPTL4, ANKS1A, ANXA4, AP1B1, APH1B, APLNR, APOD, ARHGAP27, ARHGEF17, ARHGEF39, ARL6IP1, ASF1A, ATN1, BACE2, BCR, BTG2, CAPRIN2, CARD11, CAV1, CBX1, CCDC181, CCL2, CEACAM21, CENPH, CES2, CETP, CHRNA5, CHST15, CLU, COLEC12, CREB3L1, CSF3, CSGALNACT1, CUL9, CX3CL1, CXCL3, CYB5B, DEPP1, DHH, DIPK2B, DYSF, ECM1, EEF2, EHD2, EMCN, EPS8L2, ESYT1, F2RL1, FAM117A, FLII, FLT4, FOSB, FOSL1, FOXC2, G0S2, GABRE, GATA3, GBA2, GCNT1, GCOM1, GDF15, GFPT2, GIMAP6, GIMAP8, GPR4, GPRC5B, HEATR3, HECTD3, HES2, HEY2, HIC1, HID1, HNRNPH3, HYAL2, IFI44, IFRD1, IFT122, IL1A, IL7R, IQCJ-SCHIP1, IQSEC1, IRAG1, ITGA10, ITGA3, KCNC4, KCNJ5, KCNN3, KRT15, LAMB2, LHX6, LPXN, LRRC17, LRRCC1, LRRFIP1, LSS, LYVE1, MAN2B2, MAPK7, MDGA1, MEDAG, MEF2D, MEGF6, MGST1, MLLT11, MMS19, MOCOS, MSANTD3, MTHFR, MTIF2, MTSS2, MYO7A, NAE1, NATD1, NDC80, NEK2, NIPSNAP3B, NLRC5, NPTN, NQO1, NRIP3, NT5E, NTSR1, NUDT16, ODC1, OIP5, ORAI2, OSBP2, PAK1, PCDH10, PDE2A, PDLIM3, PFN2, PHLDA1, PITPNM3, PLA2G4A, PLAU, PLAUR, PLEK2, PMEPA1, POSTN, PPP1CC, PRAG1, PRIM2, PTGIR, PTHLH, RAB27B, RALA, RFK, RGS2, RGS4, RNF144A, RNF152, RTL10, RTL5, RUNX1T1, SACK1D, SCARA3, SCHIP1, SDC1, SELE, SELPLG, SEMA3F, SERPINE1, SESN3, SFRP1, SHISA2, SKA1, SLC25A12, SLC3A2, SLC47A1, SLC6A15, SNCAIP, SPRY1, SPSB1, SPTA1, SREBF1, SREBF2, STAB2, STC2, STRAP, STX1A, SULF2, TAOK2, TBC1D9B, TGFBRAP1, THBD, TMEM156, TRAPPC9, UCP2, UNC5A, UNC93B1, VASH1, VCAM1, VEGFC, VMP1, VWCE, VWF, WIZ, WNT9A, WSB1, ZNF22, ZNF395, ZNF589
Column: ADVS-8-2102381-s003.tsv--gene_name
Caption: Supplemental Data 12  Click here for additional data file

Genes (781): AARS1, AASDHPPT, ABCE1, ABI3BP, ACAA2, ACAT1, ACLY, ACO2, ACSS2, ACTA1, ACTB, ACTG1, ACTN1, ACTN4, ACTR10, ACTR1A, ACTR2, ACTR3, ADCY6, ADK, ADSL, ADSS2, AFF1, AGR3, AGRN, AHCY, AIMP2, AKAP12, AKR1B1, ALAD, ALB, ALDH16A1, ALDH1A1, ALDH2, ALDH9A1, ALDOA, ALDOC, AMPD2, ANP32A, ANP32E, ANPEP, ANXA1, ANXA2, ANXA5, ANXA6, AP1B1, AP1M1, AP1S1, AP2A1, AP2A2, AP2B1, AP2M1, APEH, APEX1, APLP2, APP, ARG1, ARHGAP9, ARPC1A, ARPC1B, ARPC2, ARPC3, ARPC4, ARPC5, ARPC5L, ASAP1, ATP6V1A, ATP6V1B2, ATRN, AUTS2, AZGP1, B2M, BCAT1, BCL7C, BGN, BLMH, C1QBP, CALM2, CALML5, CALR, CALU, CAND1, CAP1, CAPN1, CAPN2, CAPN5, CAPNS1, CAPRIN1, CAPZA1, CAPZA2, CAPZB, CARS1, CASP14, CAVIN1, CAVIN2, CBR1, CBX3, CCAR2, CCN1, CCN2, CCT2, CCT3, CCT4, CCT5, CCT6A, CCT7, CCT8, CD109, CD44, CD59, CD9, CD93, CDC37, CDH5, CDSN, CEP170B, CEP290, CEP85L, CFL1, CLEC14A, CLIC1, CLIC4, CLMN, CLSTN1, CLTC, CLU, CNDP2, COL18A1, COL4A1, COL4A4, COL5A1, COL5A2, COPA, COPB1, COPB2, COPE, COPG1, COPS2, COPS3, COPS4, COPS7B, COPS8, CORO1B, CORO1C, CRB1, CRIM1, CRIP2, CS, CSE1L, CSF1, CSNK2A1, CSRP1, CSTB, CTNNA1, CTSB, CTSZ, CUL4B, CYFIP1, DARS1, DBN1, DCD, DCTN1, DCTN2, DDB1, DDX1, DDX17, DDX39A, DDX60L, DERA, DHX9, DKK3, DMD, DNAJC7, DNM1L, DNPEP, DPP3, DPP8, DPYSL2, DPYSL3, DSC1, DSG1, DSP, DYNC1H1, ECH1, ECHS1, ECPAS, EEA1, EEF1B2, EEF1D, EEF1E1, EEF1G, EEF2, EFEMP1, EHD1, EIF2S1, EIF2S2, EIF2S3, EIF3A, EIF3B, EIF3C, EIF3E, EIF3F, EIF3L, EIF3M, EIF4A1, EIF6, ELOC, ENG, ENO1, EPHX2, EPRS1, ERCC6L, ERH, ESD, ESM1, EXOC1, EZR, F2, FANCE, FASN, FAU, FBN1, FBN2, FERMT3, FH, FHL2, FKBP4, FLG2, FLII, FLNA, FLNB, FLNC, FLRT2, FN1, FRMPD1, FSCN1, FSTL1, FTH1, FUS, G3BP1, G6PD, GANAB, GAPDH, GBE1, GBP1, GCC2, GDI1, GDI2, GFPT1, GLUD1, GNAI2, GNB1, GNPDA1, GNPDA2, GOLM1, GOT1, GOT2, GPI, GPS1, GRN, GSN, GSS, GSTP1, GYG1, H1-3, H1-5, H2AC14, H2AC20, H2AC6, H2AX, H2AZ2, H2BC11, H2BC15, H2BC21, H3-3B, H3C1, H3C15, H4C1, HARS1, HDGF, HEXA, HEXB, HHIP, HLA-A, HMGA1, HMGB1, HMOX1, HNRNPA1, HNRNPA2B1, HNRNPA3, HNRNPAB, HNRNPC, HNRNPD, HNRNPH1, HNRNPK, HNRNPL, HNRNPM, HNRNPU, HPRT1, HRNR, HSP90AA1, HSP90AB1, HSP90B1, HSPA1B, HSPA4, HSPA4L, HSPA5, HSPA6, HSPA8, HSPA9, HSPB1, HSPD1, HSPG2, IARS1, ICAM1, IDH1, IGF2R, IGFBP7, IGSF22, ILF2, ILF3, INSYN2A, IPO5, IPO7, IQCE, IQGAP1, IQSEC1, ITGA2, ITGA5, ITGB1, JAG1, JUP, KARS1, KATNAL2, KCTD12, KHDRBS1, KIF22, KIF5B, KIR3DS1, KLC1, KNG1, KPNA4, KPNB1, KPRP, KRT1, KRT10, KRT14, KRT16, KRT17, KRT2, KRT5, KRT6A, KRT6C, KRT74, KRT78, KRT8, KRT80, KRT9, LAMA4, LAMA5, LAMB1, LAMB2, LAMC1, LAMC2, LAMP1, LAP3, LARS1, LDHA, LDHB, LDLR, LGALS1, LMNA, LMNB1, LMO1, LOXL2, LTA4H, LTBP1, LTBP2, LTBP3, LYVE1, MACF1, MACROH2A1, MAP1B, MAP4, MAPK1, MARCKS, MAT2A, MAT2B, MAX, MCAM, MCF2L, MCPH1, MDH1, MDH1B, MDH2, MDK, ME1, MED14, MEIOSIN, MIF, MMP1, MMP10, MMP17, MMP2, MMRN1, MMRN2, MPST, MS4A10, MSN, MTHFD1, MVP, MYH9, MYL1, MYL12A, MYL6, NACA, NAE1, NAMPT, NAP1L1, NAP1L4, NARS1, NASP, NCKAP1, NES, NIBAN2, NID1, NIPSNAP3A, NME1, NME1-NME2, NOTCH1, NPEPL1, NPEPPS, NPM1, NPM3, NPR1, NQO1, NRCAM, NRDC, NRP1, NRP2, NSFL1C, NTN4, NUCB1, NUCKS1, NUCLEOLIN, NUTF2, OLA1, OR14K1, P3H1, P4HB, PA2G4, PABPC1, PAFAH1B1, PAICS, PAIP1, PANK2, PCBP1, PCDH12, PCNA, PDCD6IP, PDE4B, PDIA3, PDIA4, PDIA6, PDK2, PDLIM1, PECAM1, PELP1, PEPD, PFAS, PFDN2, PFDN4, PFDN5, PFDN6, PFKL, PFKM, PFKP, PGAM1, PGD, PGK1, PHPT1, PITRM1, PKM, PLAT, PLEC, PLOD1, PLOD2, PLOD3, PLS3, PML, PNP, PODXL, PPIA, PPIB, PPM1F, PPM1G, PPP1R9A, PPP2CA, PPP2R1A, PRAMEF22, PRDX1, PRDX4, PRDX6, PRKCSH, PRMT1, PRMT5, PRPF19, PRSS3, PSAP, PSAT1, PSMA1, PSMA2, PSMA3, PSMA4, PSMA5, PSMA6, PSMA7, PSMB1, PSMB2, PSMB3, PSMB4, PSMB5, PSMB6, PSMB7, PSMB8, PSMC1, PSMC2, PSMC3, PSMC5, PSMC6, PSMD1, PSMD11, PSMD12, PSMD13, PSMD2, PSMD3, PSMD4, PSMD6, PSMD7, PSME1, PSME3, PTOV1, PTPRF, PTPRK, PTX3, PURA, PURB, PXDN, PYGB, PYGL, QSOX1, RAB7A, RAC3, RACK1, RALA, RAN, RAP1A, RARS1, RBBP4, RCN1, RDX, RECQL, RNH1, RNPEP, RO60, ROCK2, RPL10, RPL10A, RPL11, RPL12, RPL13, RPL13A, RPL14, RPL15, RPL17, RPL18, RPL18A, RPL19, RPL21, RPL22, RPL23, RPL23A, RPL24, RPL26, RPL27, RPL27A, RPL28, RPL29, RPL3, RPL30, RPL31, RPL32, RPL34, RPL35, RPL35A, RPL36, RPL37A, RPL4, RPL5, RPL6, RPL7, RPL7A, RPL8, RPL9, RPLP0, RPLP1, RPLP2, RPS10, RPS11, RPS12, RPS13, RPS14, RPS15, RPS15A, RPS16, RPS17, RPS18, RPS19, RPS2, RPS20, RPS21, RPS23, RPS24, RPS25, RPS26, RPS27, RPS27A, RPS29, RPS3, RPS3A, RPS4X, RPS4Y1, RPS5, RPS6, RPS7, RPS8, RPS9, RPSA, RRBP1, RSL1D1, RTCB, RTN4, RUVBL1, RUVBL2, S100A6, S100A7, S100A8, SBSN, SDC1, SDC4, SDCBP, SEC13, SEC23A, SEPTIN11, SERBP1, SERPINB3, SERPINB9, SERPINE1, SERPINH1, SET, SF3A1, SF3B3, SF3B4, SFPQ, SHMT2, SLF1, SMC1A, SND1, SNRNP200, SNRNP70, SNRPA, SNRPA1, SNRPB2, SNRPD1, SNRPD2, SNRPD3, SNRPE, SNRPN, SOD2, SPARC, SPG11, SPOCK1, SPTAN1, SPTBN1, SRGN, SRP9, SRSF1, SRSF2, SRSF3, SSB, SSBP1, SSRP1, ST13, STAB1, STIP1, STOM, SUB1, SUDS3, SUPT16H, SYCE1, SYCP1, SYNCRIP, TAGLN2, TALDO1, TARS1, TCP1, TFG, TFRC, TGFB1, TGM2, THBS1, TIE1, TIGD1, TIMP2, TINAGL1, TKT, TLN1, TMED9, TMSB10, TNPO1, TNPO3, TOP1, TPI1, TPM2, TPM3, TPM4, TPP1, TPP2, TPT1, TRAPPC8, TRIM4, TSN, TUBA1A, TUBA1B, TUBA1C, TUBB, TUBB3, TUBB4B, TUBB6, TUBB8, TUFM, TXNDC5, TXNRD1, UBA1, UBA2, UBE2N, UCHL1, UGP2, UROD, USO1, USP14, USP5, USP7, VARS1, VASP, VAT1, VBP1, VCL, VCP, VIM, VPS26A, VPS29, VPS35, VWF, WARS1, WASF2, WDR1, XPNPEP1, XPO1, XRCC5, XRCC6, XRN2, YBX1, YWHAB, YWHAE, YWHAG, YWHAH, YWHAQ, YWHAZ, ZSWIM8, ZYX
Column: ADVS-8-2102381-s010.xlsx-del_con-Unnamed_4
Caption: Supplemental Data 1  Click here for additional data file

Genes (716): AARS1, AASDHPPT, ABCE1, ABI3BP, ACAA2, ACAT1, ACLY, ACO2, ACSS2, ACTB, ACTG1, ACTN1, ACTN4, ACTR10, ACTR1A, ACTR2, ACTR3, ADCY6, ADK, ADSL, ADSS2, AFF1, AGR3, AGRN, AHCY, AIMP2, AKAP12, AKR1B1, ALAD, ALB, ALDH16A1, ALDH1A1, ALDH2, ALDH9A1, ALDOA, ALDOC, AMPD2, ANP32A, ANP32E, ANPEP, ANXA1, ANXA5, ANXA6, AP1B1, AP1M1, AP1S1, AP2A1, AP2A2, AP2B1, AP2M1, APEH, APEX1, APLP2, APP, ARG1, ARHGAP9, ARPC1A, ARPC1B, ARPC2, ARPC3, ARPC5, ARPC5L, ASAP1, ATP6V1A, ATP6V1B2, ATRN, AUTS2, AZGP1, B2M, BCAT1, BCL7C, BGN, BLMH, C1QBP, CALML5, CALR, CALU, CAND1, CAP1, CAPN1, CAPN2, CAPN5, CAPNS1, CAPRIN1, CAPZA1, CAPZA2, CAPZB, CARS1, CASP14, CAVIN1, CAVIN2, CBX3, CCAR2, CCN1, CCN2, CCT2, CCT3, CCT4, CCT5, CCT6A, CCT7, CCT8, CD109, CD44, CD59, CD9, CD93, CDC37, CDH5, CDSN, CEP170B, CEP290, CEP85L, CFL1, CLEC14A, CLIC1, CLIC4, CLMN, CLSTN1, CLTC, CLU, CNDP2, COL18A1, COL4A1, COL4A4, COL5A1, COL5A2, COPA, COPB1, COPB2, COPE, COPG1, COPS2, COPS3, COPS4, COPS7B, COPS8, CORO1B, CORO1C, CRB1, CRIM1, CRIP2, CS, CSE1L, CSF1, CSRP1, CSTB, CTSB, CTSZ, CUL4B, CYFIP1, DARS1, DBN1, DCD, DCTN2, DDB1, DDX1, DDX60L, DERA, DHX9, DKK3, DMD, DNAJC7, DNM1L, DNPEP, DPP3, DPP8, DPYSL2, DPYSL3, DSC1, DSG1, DSP, DYNC1H1, ECH1, ECHS1, EEA1, EEF1B2, EEF1D, EEF1G, EEF2, EFEMP1, EIF2S1, EIF2S2, EIF3A, EIF3B, EIF3E, EIF3F, EIF3L, EIF3M, EIF4A1, EIF6, ELOC, ENG, ENO1, EPHX2, EPRS1, ERCC6L, ERH, ESD, ESM1, EXOC1, EZR, F2, FANCE, FASN, FAU, FBN1, FBN2, FERMT3, FH, FHL2, FKBP4, FLG2, FLII, FLNA, FLNB, FLNC, FLRT2, FN1, FRMPD1, FSCN1, FSTL1, FTH1, FUS, G3BP1, G6PD, GANAB, GAPDH, GBE1, GBP1, GCC2, GDI1, GDI2, GFPT1, GNAI2, GNPDA1, GNPDA2, GOLM1, GOT1, GOT2, GPI, GPS1, GRN, GSN, GSS, GSTP1, GYG1, H1-5, H2BC11, H3C1, H3C15, H4C1, HARS1, HDGF, HEXA, HEXB, HHIP, HLA-A, HMGA1, HMOX1, HNRNPA2B1, HNRNPA3, HNRNPAB, HNRNPD, HNRNPK, HNRNPL, HNRNPM, HNRNPU, HPRT1, HRNR, HSP90AA1, HSP90AB1, HSP90B1, HSPA4, HSPA5, HSPA8, HSPA9, HSPB1, HSPD1, HSPG2, IARS1, ICAM1, IDH1, IGF2R, IGFBP7, IGSF22, ILF2, ILF3, INSYN2A, IPO5, IPO7, IQCE, IQGAP1, IQSEC1, ITGA2, ITGA5, ITGB1, JAG1, JUP, KARS1, KATNAL2, KCTD12, KHDRBS1, KIF22, KIF5B, KIR3DS1, KLC1, KNG1, KPNB1, KPRP, KRT1, KRT10, KRT14, KRT16, KRT17, KRT2, KRT5, KRT6A, KRT6C, KRT78, KRT8, KRT80, KRT9, LAMA4, LAMA5, LAMB1, LAMB2, LAMC1, LAMC2, LAMP1, LAP3, LARS1, LDHA, LDHB, LDLR, LGALS1, LMNA, LMNB1, LMO1, LOXL2, LTA4H, LTBP1, LTBP2, LTBP3, LYVE1, MACF1, MACROH2A1, MAP1B, MAP4, MAPK1, MARCKS, MAT2A, MAT2B, MAX, MCAM, MCF2L, MCPH1, MDH1, MDH1B, MDH2, MDK, ME1, MED14, MEIOSIN, MIF, MMP1, MMP17, MMP2, MMRN1, MMRN2, MPST, MS4A10, MSN, MTHFD1, MVP, MYH9, MYL6, NACA, NAE1, NAMPT, NAP1L1, NAP1L4, NARS1, NASP, NCKAP1, NES, NIBAN2, NID1, NIPSNAP3A, NOTCH1, NPEPL1, NPEPPS, NPM1, NPM3, NPR1, NQO1, NRCAM, NRDC, NRP1, NRP2, NSFL1C, NTN4, NUCB1, NUCKS1, NUCLEOLIN, NUTF2, OLA1, OR14K1, P4HB, PA2G4, PABPC1, PAFAH1B1, PAICS, PAIP1, PANK2, PCBP1, PCDH12, PCNA, PDCD6IP, PDE4B, PDIA3, PDIA4, PDIA6, PDK2, PDLIM1, PECAM1, PELP1, PEPD, PFAS, PFDN2, PFDN4, PFDN5, PFDN6, PFKL, PFKM, PFKP, PGAM1, PGD, PGK1, PHPT1, PITRM1, PKM, PLAT, PLEC, PLOD1, PLOD2, PLOD3, PLS3, PML, PNP, PODXL, PPIA, PPIB, PPM1F, PPM1G, PPP2R1A, PRAMEF22, PRDX1, PRDX4, PRDX6, PRKCSH, PRMT1, PRMT5, PRPF19, PRSS3, PSAP, PSAT1, PSMA1, PSMA2, PSMA3, PSMA4, PSMA5, PSMA6, PSMA7, PSMB1, PSMB2, PSMB3, PSMB4, PSMB5, PSMB6, PSMB7, PSMC1, PSMC2, PSMC3, PSMC6, PSMD1, PSMD11, PSMD12, PSMD13, PSMD2, PSMD3, PSMD4, PSMD6, PSMD7, PSME1, PSME3, PTOV1, PTPRF, PTPRK, PTX3, PURA, PURB, PXDN, PYGB, PYGL, QSOX1, RAB7A, RACK1, RALA, RAN, RARS1, RBBP4, RCN1, RDX, RECQL, RNH1, RNPEP, RO60, RPL10, RPL10A, RPL11, RPL12, RPL13, RPL14, RPL15, RPL18, RPL18A, RPL19, RPL21, RPL22, RPL23, RPL23A, RPL24, RPL27, RPL27A, RPL28, RPL29, RPL3, RPL30, RPL31, RPL32, RPL34, RPL35, RPL35A, RPL36, RPL37A, RPL4, RPL5, RPL6, RPL7, RPL7A, RPL8, RPL9, RPLP1, RPLP2, RPS11, RPS12, RPS13, RPS14, RPS15, RPS15A, RPS16, RPS17, RPS18, RPS19, RPS2, RPS20, RPS21, RPS23, RPS24, RPS25, RPS27, RPS27A, RPS29, RPS3, RPS3A, RPS4X, RPS4Y1, RPS5, RPS6, RPS7, RPS8, RPS9, RPSA, RRBP1, RSL1D1, RTCB, RTN4, RUVBL1, RUVBL2, S100A6, S100A7, S100A8, SBSN, SDC1, SDC4, SDCBP, SEC13, SEC23A, SEPTIN11, SERBP1, SERPINB3, SERPINB9, SERPINE1, SERPINH1, SF3A1, SF3B3, SF3B4, SFPQ, SHMT2, SLF1, SMC1A, SND1, SNRNP200, SNRNP70, SNRPA, SNRPA1, SNRPB2, SNRPD1, SNRPD2, SNRPD3, SNRPE, SOD2, SPARC, SPG11, SPOCK1, SPTAN1, SPTBN1, SRGN, SRP9, SRSF1, SRSF2, SSB, SSBP1, SSRP1, STAB1, STIP1, STOM, SUB1, SUDS3, SUPT16H, SYCE1, SYCP1, SYNCRIP, TAGLN2, TALDO1, TARS1, TCP1, TFG, TFRC, TGFB1, TGM2, THBS1, TIE1, TIGD1, TIMP2, TINAGL1, TKT, TLN1, TMED9, TMSB10, TNPO1, TNPO3, TOP1, TPI1, TPM3, TPM4, TPP1, TPP2, TPT1, TRAPPC8, TRIM4, TSN, TUBB, TUBB3, TUBB6, TUBB8, TUFM, TXNDC5, TXNRD1, UBA1, UBA2, UCHL1, UGP2, UROD, USO1, USP14, USP5, USP7, VARS1, VASP, VAT1, VBP1, VCL, VCP, VIM, VPS26A, VPS29, VPS35, VWF, WARS1, WDR1, XPNPEP1, XPO1, XRCC5, XRCC6, XRN2, YBX1, YWHAB, YWHAE, YWHAG, YWHAH, YWHAQ, YWHAZ, ZSWIM8, ZYX
Column: ADVS-8-2102381-s010.xlsx-del_con-Unnamed_5
Caption: Supplemental Data 1  Click here for additional data file

Genes (29): ACLY, ACTN1, ACTR3, CCN2, CCT6A, CLTC, CSF1, EIF3A, ESM1, FASN, FLNC, H2AZ2, HNRNPD, HSP90AA1, HSPA4, HSPA5, KPNB1, LDHA, MYL6, PKM, RPL17, RPL3, RPL6, RPL7A, RPS6, SPTAN1, TKT, TUBA1A, WARS1
Column: ADVS-8-2102381-s010.xlsx-del_con-Unnamed_55
Caption: Supplemental Data 1  Click here for additional data file

Genes (22): DARS1, EEF2, EPRS1, HNRNPA2B1, HNRNPD, HNRNPK, HNRNPM, HNRNPU, HSP90AB1, HSPA8, IARS1, MVP, NUCLEOLIN, PCBP1, RACK1, RARS1, RPL12, RPS18, RPS3, RUVBL1, TUFM, WDR1
Column: ADVS-8-2102381-s010.xlsx-RBPs-RBPs
Caption: Supplemental Data 1  Click here for additional data file

Genes (606): AARS1, AASDHPPT, ABCE1, ABI3BP, ACAA2, ACAT1, ACO2, ACSS2, ACTA1, ACTB, ACTR10, ACTR2, ADCY6, ADK, ADSL, ADSS2, AFF1, AGR3, AIMP2, AKAP12, AKR1B1, ALAD, ALB, ALDH16A1, ALDH2, ALDH9A1, ALDOC, AMPD2, ANP32A, ANP32E, ANXA1, ANXA2, ANXA5, ANXA6, AP1B1, AP1M1, AP1S1, AP2A1, AP2A2, AP2B1, AP2M1, APEH, APEX1, APLP2, APP, ARG1, ARHGAP9, ARPC1A, ARPC3, ARPC5, ARPC5L, ASAP1, ATP6V1A, ATP6V1B2, ATRN, AUTS2, AZGP1, B2M, BCAT1, BCL7C, BLMH, C1QBP, CALM2, CALML5, CALR, CALU, CAP1, CAPN1, CAPN2, CAPN5, CAPNS1, CAPRIN1, CAPZA2, CARS1, CASP14, CAVIN1, CAVIN2, CBR1, CBX3, CCAR2, CCN1, CCT2, CCT4, CCT5, CCT8, CD44, CD59, CD93, CDSN, CEP170B, CEP290, CEP85L, CFL1, CLEC14A, CLIC1, CLIC4, CLMN, CLSTN1, CNDP2, COL18A1, COL4A1, COL4A4, COL5A1, COL5A2, COPA, COPB1, COPB2, COPE, COPG1, COPS2, COPS3, COPS4, COPS7B, COPS8, CORO1B, CORO1C, CRB1, CRIP2, CSE1L, CSF1, CSNK2A1, CSRP1, CSTB, CTNNA1, CTSZ, CUL4B, CYFIP1, DARS1, DBN1, DCD, DCTN1, DCTN2, DDB1, DDX1, DDX17, DDX39A, DDX60L, DERA, DHX9, DKK3, DMD, DNAJC7, DNM1L, DNPEP, DPP3, DPP8, DPYSL3, DSC1, DSG1, DSP, DYNC1H1, ECH1, ECHS1, ECPAS, EEF1B2, EEF1D, EEF1E1, EEF1G, EFEMP1, EHD1, EIF2S1, EIF2S2, EIF2S3, EIF3C, EIF3E, EIF3L, EIF3M, EIF4A1, EIF6, ELOC, ENG, EPHX2, EPRS1, ERCC6L, ERH, ESD, EXOC1, EZR, F2, FANCE, FAU, FBN1, FBN2, FERMT3, FHL2, FKBP4, FLG2, FLII, FLRT2, FRMPD1, FSCN1, FSTL1, FTH1, FUS, G3BP1, GANAB, GBE1, GBP1, GCC2, GDI1, GDI2, GFPT1, GNAI2, GNB1, GNPDA2, GOLM1, GOT1, GPI, GPS1, GRN, GSN, GSTP1, GYG1, H1-3, H1-5, H2AC14, H2AC20, H2AC6, H2AX, H2BC11, H2BC15, H2BC21, H3C15, H4C1, HARS1, HDGF, HEXA, HEXB, HHIP, HLA-A, HMGA1, HMGB1, HMOX1, HNRNPA1, HNRNPA2B1, HNRNPA3, HNRNPAB, HNRNPC, HNRNPH1, HNRNPK, HNRNPL, HNRNPM, HNRNPU, HPRT1, HRNR, HSP90B1, HSPA1B, HSPA4L, HSPA6, HSPA8, IARS1, ICAM1, IDH1, IGFBP7, IGSF22, ILF2, INSYN2A, IPO7, IQCE, IQSEC1, ITGA2, ITGA5, ITGB1, JAG1, JUP, KARS1, KATNAL2, KCTD12, KHDRBS1, KIF22, KIF5B, KIR3DS1, KLC1, KNG1, KPNA4, KPRP, KRT1, KRT10, KRT14, KRT16, KRT17, KRT2, KRT5, KRT6A, KRT6C, KRT74, KRT78, KRT8, KRT80, KRT9, LAMA5, LAMB2, LAMC2, LAMP1, LARS1, LDLR, LGALS1, LMNB1, LMO1, LOXL2, LTA4H, LTBP1, LTBP2, LTBP3, LYVE1, MACROH2A1, MAP4, MAPK1, MAT2A, MAT2B, MAX, MCF2L, MCPH1, MDH1, MDH1B, MDH2, MDK, ME1, MED14, MEIOSIN, MIF, MMP1, MMP10, MMP17, MMP2, MMRN2, MPST, MS4A10, MSN, MTHFD1, MYL1, NACA, NAE1, NAP1L1, NAP1L4, NARS1, NASP, NCKAP1, NES, NIBAN2, NID1, NIPSNAP3A, NME1, NOTCH1, NPEPL1, NPEPPS, NPM1, NPM3, NPR1, NQO1, NRDC, NRP2, NSFL1C, NTN4, NUCB1, NUCKS1, NUCLEOLIN, NUTF2, OLA1, OR14K1, P3H1, P4HB, PABPC1, PAFAH1B1, PAIP1, PANK2, PCBP1, PCDH12, PCNA, PDCD6IP, PDE4B, PDIA6, PDK2, PDLIM1, PECAM1, PELP1, PEPD, PFAS, PFDN2, PFDN4, PFDN5, PFDN6, PFKL, PFKM, PGAM1, PHPT1, PITRM1, PLAT, PLOD1, PLOD2, PLOD3, PML, PODXL, PPIA, PPIB, PPM1F, PPM1G, PPP1R9A, PPP2CA, PPP2R1A, PRAMEF22, PRDX6, PRKCSH, PRMT5, PRSS3, PSAP, PSAT1, PSMA1, PSMA2, PSMA3, PSMA4, PSMA5, PSMA6, PSMA7, PSMB1, PSMB2, PSMB3, PSMB4, PSMB5, PSMB6, PSMB7, PSMC1, PSMC2, PSMC5, PSMC6, PSMD1, PSMD11, PSMD12, PSMD13, PSMD3, PSMD4, PSMD6, PSMD7, PSME1, PSME3, PTOV1, PTPRF, PTX3, PURA, PURB, PXDN, PYGB, PYGL, RAB7A, RAC3, RALA, RAP1A, RARS1, RBBP4, RCN1, RDX, RECQL, RNH1, RNPEP, RO60, ROCK2, RPL10, RPL11, RPL13, RPL15, RPL18A, RPL19, RPL21, RPL23A, RPL24, RPL27, RPL28, RPL29, RPL30, RPL34, RPL35, RPL35A, RPL37A, RPL4, RPL5, RPL8, RPLP1, RPS10, RPS13, RPS14, RPS15, RPS17, RPS19, RPS21, RPS25, RPS26, RPS27, RPS27A, RPS29, RPS3A, RPS4X, RPS4Y1, RPS5, RPS7, RRBP1, RSL1D1, RTCB, RTN4, RUVBL1, RUVBL2, S100A6, S100A7, S100A8, SBSN, SDC1, SEC13, SEPTIN11, SERBP1, SERPINB3, SERPINB9, SERPINE1, SERPINH1, SET, SF3A1, SF3B3, SF3B4, SFPQ, SHMT2, SLF1, SMC1A, SNRNP200, SNRNP70, SNRPA, SNRPA1, SNRPB2, SNRPD1, SNRPD2, SNRPD3, SNRPE, SNRPN, SOD2, SPARC, SPG11, SPOCK1, SRGN, SRP9, SRSF1, SRSF2, SRSF3, SSRP1, ST13, STAB1, STIP1, STOM, SUB1, SUDS3, SUPT16H, SYCE1, SYCP1, SYNCRIP, TAGLN2, TALDO1, TFRC, TGFB1, THBS1, TIE1, TIGD1, TIMP2, TINAGL1, TMED9, TMSB10, TNPO1, TNPO3, TOP1, TPI1, TPM2, TPM3, TPM4, TPP1, TPP2, TPT1, TRAPPC8, TRIM4, TSN, TUBA1C, TUBB3, TUBB6, TUBB8, TUFM, TXNDC5, UBA2, UBE2N, UCHL1, UROD, USO1, USP14, USP5, USP7, VARS1, VASP, VBP1, VCP, VPS26A, VPS29, VPS35, VWF, WASF2, XPNPEP1, XPO1, XRN2, YBX1, YWHAH, YWHAQ, YWHAZ, ZSWIM8, ZYX
Column: ADVS-8-2102381-s010.xlsx-RBPs-Unnamed_2
Caption: Supplemental Data 1  Click here for additional data file

Genes (106): ABCA4, ABCA9, ACAT2, AGFG2, ALDOA, ANGPTL4, ANKH, AP1B1, AP3D1, ARHGEF39, ASPHD2, BBS4, BCAS4, BIRC3, CAPRIN2, CAV1, CAVIN1, CCL14, CCL2, CNIH3, CREB3L1, CX3CL1, CXCL2, CXCL3, CYB5B, DAZAP2, DLL4, DNM2, EHD2, ESYT1, F2RL1, FADS2, FASN, FBLN5, FDFT1, FLII, GMEB2, GPR4, GPRASP2, GPRC5B, HECTD3, HIC1, ICAM1, IFI16, IFI44, IL1A, IL4I1, IQCK, KCNC4, KRT15, LRRC49, LRRCC1, LRRFIP1, LSS, MDGA1, MEOX2, MMS19, MTIF2, MTSS2, NGFR, NLRC5, NPR2, NR4A1, NREP, ODC1, ORAI2, PAK1, PCDH10, PCYT2, PDK3, PDLIM3, PFN2, PLAU, PLEKHG4, POSTN, POT1, PRAG1, RAB27B, RND1, SACK1D, SCAMP4, SELE, SERPINE1, SESN3, SF1, SLC25A12, SLC49A4, SLC4A3, SREBF1, STAT5A, TAOK2, TCF7L1, TCIM, THBD, TLE1, TMEM156, TNFAIP3, TRAF1, UCP2, UNC5A, VCAM1, VEGFC, VMP1, WIZ, ZNF22, ZNF589
Column: ADVS-8-2102381-s006.tsv--gene_id
Caption: Supplemental Data 11  Click here for additional data file

Genes (105): ABCA4, ABCA9, ACAT2, AGFG2, ALDOA, ANGPTL4, ANKH, AP1B1, AP3D1, ARHGEF39, ASPHD2, BBS4, BCAS4, BIRC3, CAPRIN2, CAV1, CAVIN1, CCL14, CCL2, CNIH3, CREB3L1, CX3CL1, CXCL2, CXCL3, CYB5B, DAZAP2, DLL4, DNM2, EHD2, ESYT1, F2RL1, FADS2, FASN, FBLN5, FDFT1, FLII, GMEB2, GPR4, GPRASP2, GPRC5B, HECTD3, HIC1, ICAM1, IFI16, IFI44, IL1A, IL4I1, IQCK, KCNC4, KRT15, LRRC49, LRRCC1, LRRFIP1, LSS, MDGA1, MEOX2, MMS19, MTIF2, MTSS2, NGFR, NLRC5, NPR2, NR4A1, NREP, ODC1, ORAI2, PAK1, PCDH10, PCYT2, PDK3, PDLIM3, PFN2, PLAU, POSTN, POT1, PRAG1, RAB27B, RND1, SACK1D, SCAMP4, SELE, SERPINE1, SESN3, SF1, SLC25A12, SLC49A4, SLC4A3, SREBF1, STAT5A, TAOK2, TCF7L1, TCIM, THBD, TLE1, TMEM156, TNFAIP3, TRAF1, UCP2, UNC5A, VCAM1, VEGFC, VMP1, WIZ, ZNF22, ZNF589
Column: ADVS-8-2102381-s006.tsv--gene_name
Caption: Supplemental Data 11  Click here for additional data file

Paper: PMC8693079
